Paper: PMC11182776
Source: Rummagene, which extracts columns of genes from supplementary tables. Genes are given as human symbols even where the study used another organism, and not in the table's order.

Column: PRP2-12-e1226.nxml-TABLE_1-GABA_receptor_gene
Genes (18): GABBR1 GABBR2 GABRA1 GABRA2 GABRA3 GABRA4 GABRA5 GABRA6 GABRB1 GABRB2 GABRB3 GABRD GABRE GABRG1 GABRG2 GABRG3 GABRP GABRQ
